Paper: PMC10846491
Gene lists read by software from the paper's tables and supplementary files (Rummagene). Names were converted to human gene symbols, whatever the organism studied; row order is not kept.

Column: mmc1.docx-1-Supplementary_Table_S2_RT-qPCR_primer_sequences_and_characteristics
Genes (7): RUNX2, SCX, COL3A1, MKX, COL1A1, SOX9, TNMD

Column: mmc1.docx-7-Supplementary_Table_S8_Matrisome_protein_hits_in_hTCs_-MMC_vs_hDFs_-MMC_2
Genes (25): FBN1, EMILIN2, COL5A1, COL16A1, S100A4, MMP1, FBLN2, PLXND1, PLXNC1, SERPINE2, CTSK, EDIL3, SERPINB2, FGL2, VCAN, FN1, DCN, PRELP, PXDN, THBS1, TNC, FBLN1, SLIT3, TGFB2, MXRA5

Column: mmc1.docx-8-Supplementary_Table_S9_Matrisome_protein_hits_in_hTCs_MMC_vs_hDFs_MMC_2
Genes (24): S100A10, EDIL3, FBLN7, SERPINE2, TGFB2, MMP1, S100A4, LTBP2, THBS1, COL14A1, CTSL, PLOD2, SERPINB2, THBS2, COL2A1, CTSK, S100A6, ECM1, SLIT3, PLXNC1, LOX, FBLN2, EMILIN2, COL16A1

Column: mmc1.docx-9-Supplementary_Table_S10_Matrisome_protein_hits_in_hTCs_-MMC_vs_hTCs_MMC_2
Genes (24): SERPINE2, HSPG2, C1QTNF3, EDIL3, THBS1, F13A1, THBS2, GDF15, C1QTNF5, HTRA1, SEMA3C, SRPX, CRISPLD2, IGFBP3, SLIT2, ITIH3, HGFAC, ADAMTS1, SERPIND1, ANGPTL2, ECM1, CTSK, FBLN2, ITIH2

Column: mmc1.docx-10-Supplementary_Table_S11_Matrisome_protein_hits_in_hDFs_-MMC_vs_hDFs_MMC_2
Genes (38): SERPIND1, CD109, FBN1, HTRA1, LTBP1, SRPX, ECM1, MXRA5, MMP1, GREM1, SLIT2, HSPG2, BGN, TIMP3, ANGPTL2, PCOLCE, ITIH3, C1QTNF5, COMP, HGFAC, F13A1, CCN1, SERPING1, THBS2, C1QTNF3, CCN2, CRISPLD2, BMP1, SERPINE2, ADAMTS1, IGFBP3, THBS1, SERPINF1, GDF15, DCN, TNFAIP6, ITIH2, FBLN2

Column: mmc3.xlsx-Hits-gene_name
Genes (146): HSD11B1, DES, GALM, CHI3L1, PLXND1, KIAA1217, ZRANB2, ARHGAP6, TSPAN6, COL5A1, HLA-DRA, PTK7, LRRC15, PRXL2A, TNC, CD248, PALMD, EPHB3, PLEKHO2, PYROXD2, FBLN1, DMAP1, CEBPB, DCN, FADS2, KCTD12, NEFL, FLNB, GNG5, PDLIM5, RENBP, CD74, NES, MMP1, SPTLC3, UPP1, PRKG2, IGF2BP3, IGF1R, COL16A1, STEAP3, HLA-DRB1, DHCR7, TRPV2, ADGRA2, CYP1B1, CLDN11, LSM14A, CYGB, MAFB, VCAN, GGT5, PODXL, PXDN, GALNT6, RECK, IRF2BP2, PTGIS, PSD3, FBN1, MYLK, LMCD1, PI16, HMGN1, FBLN2, SYNPO, LRRC32, STK26, CA12, PLXNC1, TGFB2, AACS, KCNK2, ITPR1, NPC1, CRABP2, DAB2IP, ABLIM1, PDLIM1, CTSK, TUBB3, SERPINE2, CES1, EPDR1, C19orf53, THBS1, GDAP1, AKR1C2, CD9, CSRP2, KCNMA1, HMGA1, ACE, NBR1, SEPTIN10, FDFT1, SYNM, EPHA2, MYL6B, NEDD4L, TPST1, PRELP, FDPS, QPRT, NXN, SYNC, SQLE, NUCKS1, FN1, HMGN4, GMDS, SORBS2, SCIN, ECE1, SLC14A1, LXN, ALPL, CASP1, HMGCS1, ACSS2, FABP3, STON1, MVK, MAP4, ENDOD1, H1-1, FGL2, SLIT3, EPB41L3, CPNE7, SCD, S100A4, PPFIBP1, PTGFRN, TJP2, ABCA6, HSPA2, MXRA5, DHCR24, SERPINB2, CYRIA, EDIL3, CRIP2, EMILIN2, ALDH2, MAP1B

Column: mmc4.xlsx-Hits-gene_name
Genes (160): ENDOD1, ARHGEF2, PDCD5, CA12, IGF2BP3, SEPTIN10, ASNS, COL14A1, THBS1, SAP30BP, CDV3, STMN1, GALM, CLIC2, CYRIA, CLGN, C1S, PDLIM1, KCNK2, S100A4, S100A6, SYNPO2, CES1, CYGB, PI16, FBLN7, NRP2, CD9, ECE1, LTBP2, EPB41L3, ITPR1, LMCD1, LRRFIP2, ZC3H4, LOX, PCNP, BOK, CFDP1, SLC1A5, CLDN11, STEAP1, TSPAN3, SORBS2, SERPINB2, GNG5, PSAT1, LACC1, QPRT, PGM1, HMGB2, RAMAC, EPDR1, ADGRA2, THBS2, MARCKS, H1-4, UNG, HSPA2, ENPP2, ALDH1A3, SLIT3, TBC1D2, APOBEC3C, HMGN1, CAPG, PALMD, PTGFRN, ECM1, DNAJB4, KCTD12, NSFL1C, EMILIN2, PCK2, PDLIM5, CHI3L1, LASP1, PLXNC1, PLOD2, TMEM47, DDAH1, FHL1, MMP1, CWC15, CD82, SERPINE2, GFPT2, MKI67, KIAA1217, CCDC8, FMNL2, PFN2, TRIR, YAP1, HLA-DRA, PLIN2, PTGIS, AKR1C2, MAP4, ATP2A3, SYNC, PTK7, COL16A1, PRKG2, EXOG, COL2A1, PHGDH, ARL6IP5, RENBP, EDIL3, SLAIN2, CTSK, S100A10, LRRC32, UPP1, HDGF, SPTLC3, HLA-DRB1, PBX1, RCN1, NXN, TGFB2, LRRC15, SLC14A1, RAB27B, TMSB4X, CNOT12, MYLK, ALPL, ALDH2, LXN, TMEM63B, PLEKHO2, TUBB3, HSD11B1, ARHGAP6, C4A, CTSL, HMOX1, EML1, CDCP1, FABP5, WWTR1, RECK, CASP1, TYMP, GDAP1, CAMK1D, NPC1, GALNT6, STEAP3, STXBP6, CBS, H1-3, MSI2, TTYH3, CA2, MAFB, FBLN2, PSD3

Column: mmc5.xlsx-Hits-gene_name
Genes (33): OLFML3, GDF15, F13A1, SEMA3C, SERPIND1, HGFAC, ADAMTS1, C1QTNF5, THBS1, THBS2, SRPX, HTRA1, CCDC80, ANGPTL2, ECM1, C4A, MAMDC2, IGFBP3, FERMT3, ITIH3, GGT5, SERPINE2, C1R, EDIL3, CRISPLD2, HSPG2, PTX3, APOB, ITIH2, C1QTNF3, SLIT2, CTSK, FBLN2

Column: mmc6.xlsx-Hits-gene_name
Genes (152): LRP1, OLFML3, CCDC8, C19orf53, IFT54, PPP1R18, IGF1R, BAG3, RAMAC, LSM14B, LRRFIP1, SCIN, GREM1, NELFE, GDF15, HTRA1, CCDC86, RIMOC1, THBS1, CARHSP1, LTBP1, C1S, UCK2, CDV3, CWF19L2, SNAP29, ZYX, CRISPLD2, IRF2BP2, PHGDH, TRIR, F13A1, TCOF1, ITIH3, NHEJ1, PSAT1, MLF2, ADAMTS1, C1R, SYNPO2, GPAT4, QPRT, ATXN2L, STK26, CFDP1, TMT1A, FABP3, ZC3H4, APOB, NDUFB4, CWC15, POLDIP3, FASN, SERF2, NEDD4L, DCN, YBX1, NKRF, ASNS, ENPP2, BTBD16, GTF2F1, YBX3, GSTM5, ALCAM, IGFBP3, PCNP, AOX1, LTV1, SRPX, LSM14A, THBS2, ITIH2, BMP1, SCAF11, SLAIN2, CNOT12, NPM1, PRRC2B, CHMP4A, BGN, PALM2AKAP2, CCN1, JUN, SAP30BP, APOBEC3C, SLC1A5, COMP, CHMP2B, SZRD1, NEDD1, HMGN1, BTF3L4, NGDN, SERPINF1, C1QTNF5, ARHGEF2, NOLC1, SLC1A4, SLIT2, NUFIP2, CTTN, ANGPTL2, SERPING1, CBS, RBM17, PI16, PTX3, ZRANB2, ECM1, GABARAP, FBN1, TNFAIP6, RRP9, EIF4B, HINT1, MORF4L2, EIF4H, RCN1, ATAD1, SERPIND1, CAST, RRS1, PTGR2, C1QTNF3, C9orf78, ZC3H14, CD109, HGFAC, FBLN2, FERMT3, PPL, ZC3H11A, CCN2, MAP4, MMP1, SLC7A5, SERPINE2, MXRA5, TIMP3, WBP11, CSRP1, PRRC2A, HSPG2, YAP1, HMGN4, MKI67, MARCKS, NSFL1C, KDELR1, PCOLCE, UBAP2L
